Paper: PMC11626751
Source: Rummagene, which extracts columns of genes from supplementary tables. Genes are given as human symbols even where the study used another organism, and not in the table's order.

Column: 13046_2024_3244_MOESM8_ESM.pdf-0-Unnamed_0
Genes (38): CXCL8, RIPK1, KCNN3, TLR8, DNASE1, ENTPD4, MTOR, SELPLG, ATG7, ITGB2, TLR2, HMGB1, MAPK1, ELANE, SELP, CYBB, MPO, TLR7, PIK3CA, ITGAM, IL6, AKT2, CLEC6A, IL17A, PTAFR, CSF3, IL1B, PADI4, F3, CTSG, MMP9, RIPK3, MAPK3, SIGLEC14, TLR4, AKT1, TNF, IRAK4

Column: 13046_2024_3244_MOESM8_ESM.pdf-0-Unnamed_1
Genes (37): TNF, CLEC6A, IRAK4, AKT2, PIK3CA, CXCL8, TLR2, TLR4, HMGB1, IL17A, TLR7, MAPK1, ITGAM, MTOR, KCNN3, CYBB, RIPK1, SELPLG, MAPK3, MPO, TLR8, PADI4, AKT1, RIPK3, MMP9, IL1B, SIGLEC14, CSF3, PTAFR, ATG7, CTSG, F3, ITGB2, SELP, ENTPD4, IL6, ELANE
